Paper: PMC7019666
Gene lists read by software from the paper's tables and supplementary files (Rummagene). Names were converted to human gene symbols, whatever the organism studied; row order is not kept.

Column: nutrients-12-00079.nxml--Human_Bile_Acid_Pool
Caption: be 7-dehydroxylated, and oxidized/epimerized by the intestinal microbiota, markedly increasing the diversity of BAs (**Table 1**)  The human bile acids and their receptorsPrimary BAsSecondary BAsReceptorFXRTGR5PXRVDRS1PR2
Genes (5): NR1I2, GPBAR1, VDR, S1PR2, NR1H4
